Paper: PMC4546193
Source: Rummagene, which extracts columns of genes from supplementary tables. Genes are given as human symbols even where the study used another organism, and not in the table's order.

Column: pone.0133836.s005.docx-0-Gene_Symbol
Caption: amount of methylation in each digest with a mock digest. 96 genes were evaluated (**S1 Table**)  The list of examined genes on Methyl Profiler microarray.(DOCX)  Click here for additional data file
Genes (92): ADAMTS1, ALDH1A3, ALX4, APBA1, APBA2, APC, ATM, B4GALNT2, BAGE, BMP3, BNC1, CALCA, CAV1, CCNA1, CD44, CDH1, CDH13, CDKN2A, CDX1, CDX2, CHFR, CNR1, CRABP1, CTDSPL, CXCL12, DAB2IP, DACT2, DKK1, DKK2, DKK3, EPHB2, EPHB4, EXTL3, EYA2, GALR2, HIC1, HLTF, HNF1B, HS3ST2, ID4, IGF2, IGFBP3, IGFBP7, LRATD1, LRRC3B, MAGEA1, MAL, MCC, MGMT, MLH1, MSX1, NEUROG1, NID1, NKX2-5, OPCML, PAX2, PCDH10, PGF, PRDM5, PROM1, PTGIS, PTGS2, RAB32, RASSF1, RBP1, RECK, RPRM, RUNX3, SCNN1B, SFRP1, SFRP2, SFRP4, SFRP5, SLC16A12, SLC5A8, SLIT2, SLIT3, SOCS1, SPARC, SST, STK11, TAC1, TFAP2C, TMEFF2, UCHL1, UGT1A1, VIM, WIF1, WNT5A, WRN, WT1, ZNF442
